Source: Rummagene, which extracts columns of genes from supplementary tables. Genes are given as human symbols even where the study used another organism, and not in the table's order.

Genes (9): AKT1, BCL2, CEACAM6, ICAM1, MMP2, MMP9, SRC, TWIST1, VEGFA
Column: ol-23-01-13157.nxml--Gene
Caption: with the 2−ΔΔCq method (22). The primer sequences used in qPCR are listed in **Table I**  Primer sequences for quantitative PCRMMP-2MMP-9ICAM-1E-cadherinN-cadherinVimentinTWIST1Bcl-2BaxCaspase 3Caspase 8Caspase 9CEACAM6VEGFAc-SRCPI3KAKT

Paper: PMC8669646
